Paper: PMC12870038
Gene lists read by software from the paper's tables and supplementary files (Rummagene). Names were converted to human gene symbols, whatever the organism studied; row order is not kept.

Column: 13054_2025_5738_MOESM7_ESM.xlsx-Plasma-proteins-Unnamed_2
Genes (63): DSC3, SULF2, ATIC, DMBT1, CD59, GUCA2A, PRSS2, PABPC1, LASP1, CYB5A, EEF1G, TXNDC5, NNMT, PA2G4, CTRB2, ASPDH, CORO1C, CETP, TCP1, HEXB, WFDC2, C1QTNF3, PLA2G2A, PRH2, REG1A, MFAP5, EXTL2, PTX3, TPM1, COL3A1, NBL1, ANXA11, ALDOC, NPC2, VSIG4, TKFC, DKK3, HAVCR2, RPL10A, ARG1, ADGRL4, CNDP2, CCN5, IL18BP, SRGN, HGD, REG3A, COBL, MT1X, ANGPTL8, ADH5, SPINK1, SCGB1A1, NDST3, FABP4, SPP1, ITGA6, CHGB, ANXA5, REG1B, LOC102723407, MTPN, DEFA1B

Column: 13054_2025_5738_MOESM7_ESM.xlsx-BALF-proteins-Unnamed_2
Genes (293): PTPN6, ARFIP2, FNBP1L, CPNE3, OSBPL11, CFH, MYO5A, PCDH1, PRKACA, TPR, CAPN1, AK9, PON1, OPLAH, TROAP, MAPRE2, REEP5, VTN, CUTC, ZNF780B, CNTN3, CEP192, ADAMTSL4, TIE1, AGO1, C1R, MMRN2, GALT, HOOK3, CCDC181, CPLANE1, CXCL8, ITPR2, PEF1, UNC13D, SERPINA1, CFAP52, CYB5R2, ARL8B, SAA4, KNG1, APOM, LTB4R, ARMC8, MSRA, DPP7, DERPC, SLC23A1, PEAK3, MLKL, NME3, OSBPL8, CAB39, SNF8, PVR, MYH10, LCAT, C9, SELENOF, RALGAPB, HABP2, GNPNAT1, KERA, TNPO3, CD84, CYB5R4, TBC1D10A, ACE2, UMPS, MIEN1, RTF1, PGGT1B, CLEC3B, PSAT1, RPL10, ARFGEF1, LRRC46, IGF2, BORCS5, RP2, EPX, SQSTM1, MAPKAPK3, AP3D1, LANCL1, GAR1, KRT77, APOA4, PLD1, TIPRL, IST1, POLE, PGLYRP2, EFL1, RIC8A, KPLCE, ST3GAL1, GSTM3, CD200R1, USP15, C19orf38, CPPED1, GPI, GPLD1, THYN1, EGFL6, VPS18, TUBB6, SUMO3, APEX1, CHRDL1, PPP2CB, SNRPA1, CNDP1, TCN1, EXOC2, LGALSL, LAMP3, SIRT5, MTMR6, SERPINA3, SERPINF2, ANGPTL4, MTA2, HPR, TUBB, SREK1, CRISPLD1, ARPC2, H1-3, BRK1, GSTO1, NID1, SLC2A3, SGTB, FDPS, AK3, CDH13, MON2, LEMD2, CLEC4D, S100B, ZPR1, ERO1A, STUB1, EPB41L3, ANXA3, MERTK, SAMD9, PCSK5, APOD, FBLL1, ACTN1, RPS24, HK1, GLYATL1B, APOA1, OTC, HAS1, GET4, F2, FCAR, TMA7, SPINK1, FETUB, PGM2, TMC5, UBE2V2, UROS, GLTP, CLSTN1, ROPN1L, APOA2, RPS26, LBR, UROD, RPS17, F13B, TMEM67, TBC1D30, SERPINA7, SIRPA, C1RL, ANKS1A, GDI2, RPS12, GC, STAT6, EIF5B, SRM, GALK1, RPLP1, RPL27A, AHSG, BASP1, SYNE1, PROC, PARP4, HPX, PRCP, MUC13, TUBA1C, PTGFRN, RPL34, RPS11, OR51L1, USP24, INPP5D, FGGY, LRRC57, NCAM1, PTPN7, CACUL1, CFAP300, PROZ, SH3BGRL, PLXNC1, CDKN1B, CPN2, SELPLG, NUDT1, IAH1, COLEC11, FN3K, DRG1, SKAP2, C4B_2, PMM1, FN3KRP, EFHD2, PPIL1, FABP3, CMAS, ADAP1, PKP2, C11orf52, GSTM1, F12, BCHE, SERPINA6, DEF6, PTPN1, AP2S1, PKIB, SLC35A5, GUSB, RAB18, SERPINC1, VPS37C, ARL6IP5, UBQLN4, PHKG2, UBE2R2, PIP5K1B, RABGAP1, IDI1, PTGR1, ITGA5, TMC4, TF, ATP6AP1, FERMT3, ARPC3, VAPB, TNXB, ICAM2, SUPT16H, ERFL, SERPINA4, NAP1L1, PPAT, MUC5AC, NT5C3B, A1BG, TIGAR, APOF, ADAMTSL2, RPS20, CXCL5, RPL37A, OGN, RPL13A, PLRG1, ALDH4A1, ARHGEF1, F9, SPTAN1, BROX, AOC3, EXOC4, ACSL4, DBI, LILRA3
